Source: Rummagene, which extracts columns of genes from supplementary tables. Genes are given as human symbols even where the study used another organism, and not in the table's order.

Genes (2384): A2M, A4GALT, AACS, AARSD1, ABCA8, ABCA9, ABCB8, ABCC5, ABCD4, ABI1, ABI3, ABL1, ABL2, ABLIM1, ABO, ABRAXAS1, ABTB1, ACACB, ACADVL, ACAP2, ACBD7, ACKR1, ACKR3, ACOT11, ACP6, ACSL5, ACSS2, ACSS3, ACTB, ACTG1, ACTR10, ACVR1B, ACVRL1, ADA, ADAM15, ADAMTS1, ADAMTS15, ADAMTS4, ADAMTS6, ADAMTS9, ADAMTSL3, ADAP2, ADAR, ADCY3, ADCY4, ADD1, ADGRB3, ADGRE5, ADGRF5, ADGRG1, ADGRL4, ADH1B, ADH1C, ADORA2A, ADORA2B, ADPGK, AFAP1, AFAP1L1, AFAP1L2, AFDN, AFF4, AGAP3, AGAP6, AGO3, AGO4, AGPAT2, AGPS, AHCTF1, AHCYL2, AHI1, AHR, AHSA1, AHSP, AIP, AKAP10, AKAP12, AKAP17A, AKR1A1, AKT2, ALAS2, ALDH1A3, ALDOA, ALG10B, ALG9, ALKBH5, ALOX5AP, ALPK1, ALS2CL, ALYREF, AMD1, AMN1, AMPD2, AMY2B, ANAPC5, ANAPC7, ANGEL1, ANGEL2, ANGPT2, ANK3, ANKDD1A, ANKH, ANKHD1, ANKIB1, ANKRD10, ANKRD13C, ANKRD13D, ANKRD20A1, ANKRD26, ANKRD36, ANKRD54, ANKS3, ANKZF1, ANO1, ANO2, ANPEP, ANXA1, ANXA2, AOPEP, AOX1, AP1G1, AP1G2, AP1S3, AP2A1, AP2A2, AP2S1, AP4M1, AP4S1, APBB1, APBB2, APBB3, APC, APLP2, APOL1, APOL2, APOL3, APOL6, APP, AQP1, AQP3, AQP7, AQP9, ARAP1, ARAP3, ARF5, ARFGAP1, ARFGAP2, ARFGAP3, ARFGEF1, ARFIP1, ARHGAP15, ARHGAP17, ARHGAP23, ARHGAP31, ARHGAP4, ARHGAP42, ARHGEF1, ARHGEF11, ARHGEF15, ARHGEF2, ARHGEF25, ARHGEF26, ARHGEF3, ARHGEF40, ARHGEF7, ARID1A, ARID2, ARID3B, ARID5B, ARIH2, ARL10, ARL17B, ARL6IP1, ARMCX4, ARNT, ARPC1A, ARPC1B, ARPC4, ARRB1, ARRB2, ASAP1, ASAP2, ASAP3, ASB11, ASB2, ASB4, ASB9, ASCC2, ASH2L, ASNS, ASRGL1, ASXL1, ATAD2, ATAD2B, ATAD3B, ATF1, ATF3, ATF4, ATF6B, ATF7, ATF7-NPFF, ATF7IP2, ATG14, ATG16L2, ATG4D, ATG7, ATG9B, ATL3, ATM, ATP11A, ATP11C, ATP1A1, ATP1B3, ATP2A2, ATP2B1, ATP2B4, ATP2C1, ATP5F1D, ATP6V0A1, ATP8A1, ATP8B3, ATP9B, ATPAF2, ATR, ATRN, ATXN2, ATXN2L, ATXN3, ATXN7, ATXN7L3, AUP1, AUTS2, AVL9, AXL, B2M, B3GAT3, B3GNT5, B4GALT2, B4GALT3, B4GALT4, BACE2, BANP, BAZ1A, BAZ2A, BBS1, BCAR3, BCAT1, BCAT2, BCL2A1, BCL3, BCL6, BCL6B, BCORL1, BDKRB2, BDP1, BEND7, BFSP1, BHLHE40, BICC1, BIRC6, BLOC1S1, BLTP1, BMP1, BMP6, BMPR1A, BNC2, BNIP3L, BPTF, BRAF, BRD2, BRD4, BRI3, BRWD1, BRWD3, BSCL2, BSDC1, BST2, BTAF1, BTBD1, BTBD19, BTN2A1, BTN2A2, BTNL9, C12orf56, C12orf60, C14orf180, C15orf40, C19orf12, C19orf25, C1QB, C1QTNF1, C1R, C1RL, C1S, C2CD2, C2orf42, C2orf76, C3, C3orf52, C5AR1, CA14, CAAP1, CACHD1, CACNA1C, CACNA2D1, CACNB2, CADPS2, CALCOCO1, CALCOCO2, CALHM2, CAMK1, CAPS2, CAPZA2, CARD16, CARD6, CARHSP1, CARS1, CASD1, CASP10, CASP4, CASP8, CATSPER2, CAV1, CBFA2T2, CBL, CBLB, CBR4, CBX7, CC2D1A, CCAR1, CCBE1, CCDC124, CCDC142, CCDC28B, CCDC32, CCDC50, CCDC66, CCDC9, CCL2, CCL26, CCNC, CCNH, CCNL1, CCNL2, CCNT1, CCRL2, CCS, CCT3, CCT6A, CCZ1, CCZ1B, CD200, CD24, CD320, CD33, CD37, CD38, CD40, CD63, CD68, CD72, CD83, CD9, CD93, CDAN1, CDC16, CDC25B, CDC42BPA, CDC42EP1, CDC42EP2, CDC42SE1, CDC45, CDC6, CDC7, CDH19, CDH8, CDK10, CDK11A, CDK17, CDK18, CDK2, CDKL1, CDRT4, CEACAM1, CEACAM19, CEBPZOS, CEMIP, CEMIP2, CENATAC, CENPK, CENPM, CENPO, CENPT, CENPV, CEP164, CEP19, CEP192, CEP57, CEP83, CEP95, CEPT1, CERS5, CFB, CFDP1, CFI, CFLAR, CGAS, CHD1, CHD4, CHD9, CHDH, CHEK1, CHEK2, CHFR, CHI3L1, CHIC2, CHKA, CHKB, CHML, CHMP4A, CHORDC1, CHPT1, CHRD, CHRDL2, CHSY1, CIAO1, CIRBP, CKLF, CLASP2, CLASRP, CLCN6, CLEC16A, CLEC2D, CLIC2, CLK1, CLK2, CLK3, CLMN, CLMP, CLN3, CLSTN3, CLTC, CMIP, CMTM2, CMTM3, CMTM8, CMTR2, CNGA1, CNNM4, CNOT10, CNOT12, CNOT2, CNPY2, CNRIP1, CNTLN, CNTN1, CNTNAP3B, COASY, COBLL1, COG4, COG7, COL27A1, COL5A3, COL6A2, COL6A3, COLQ, COP1, COPA, COPB2, COQ8A, CORO1C, COX5A, CP, CPAMD8, CPED1, CPLANE1, CPNE1, CPNE2, CPNE8, CRELD2, CREM, CRLF3, CRLS1, CRTC2, CS, CSAD, CSF1, CSF2RB, CSF3R, CSKMT, CSNK1A1, CSNK2A1, CSPP1, CSRP2, CST7, CSTPP1, CTC1, CTDNEP1, CTDSP2, CTHRC1, CTNNA1, CTNND1, CTPS2, CTSA, CTSB, CTSC, CTTN, CTTNBP2NL, CUEDC1, CUX1, CXCL1, CXCL12, CXCL16, CXCR4, CXorf38, CYB561A3, CYB5R2, CYBC1, CYFIP1, CYP1B1, CYP4B1, CYREN, CYRIB, CYSLTR2, CYTH1, CYTH4, DAAM1, DAB2, DAGLB, DAP3, DAPK3, DCAF1, DCAF11, DCBLD1, DCLK2, DCLRE1C, DCN, DCTN2, DCXR, DDR2, DDX17, DDX39A, DDX39B, DDX3X, DDX42, DDX46, DDX55, DEAF1, DEDD2, DEFA1, DEFA1B, DEFA3, DENND2A, DENND3, DENND5A, DEPDC5, DEPP1, DFFB, DGAT1, DGCR6L, DGKD, DGKZ, DGLUCY, DHDDS, DHPS, DHX29, DHX30, DHX36, DHX38, DIABLO, DIAPH1, DIP2A, DIP2B, DIPK2B, DLC1, DLL4, DLST, DMAP1, DMD, DMTF1, DMXL1, DNAAF9, DNAJA1, DNAJA3, DNAJB7, DNAJC1, DNAJC25, DNAJC7, DNHD1, DNMBP, DNPEP, DNTTIP1, DOCK4, DOCK5, DOCK6, DOCK7, DOCK9, DOK1, DONSON, DPH1, DPH6, DPYD, DPYSL5, DSN1, DTWD1, DTWD2, DTX2, DUS1L, DUSP1, DUSP11, DUSP18, DYNC2I1, DYNLL2, DYRK1A, DYRK3, DZIP3, EBLN2, ECD, ECHDC2, ECSCR, EDC4, EED, EEF1A2, EEF2K, EFCAB11, EFCAB13, EFHC1, EFNA1, EFNB2, EGFL7, EGFL8, EGFLAM, EGLN2, EGR1, EHD4, EIF2AK3, EIF2AK4, EIF2B4, EIF2B5, EIF3B, EIF3K, EIF4A1, EIF4E, EIF4G1, ELANE, ELAVL1, ELL, ELMO1, ELMOD3, ELOVL7, ELP2, EMC10, EMC4, EMCN, EMG1, EMP1, EMP2, ENG, ENOSF1, ENPEP, EP300, EPB41L2, EPB41L3, EPB41L5, EPHA2, EPS15, EPS8, ERBB4, ERCC8, ERG, ERI1, ERI2, ERO1A, ERV3-1, ERVK3-1, ESAM, ESCO2, ESYT2, ETS1, ETS2, ETV6, EVA1C, EXD2, EXD3, EXOSC1, EXOSC10, F11R, F2RL1, F8, FAAH, FAAP100, FABP2, FAIM2, FAM107A, FAM111B, FAM149B1, FAM153A, FAM171A1, FAM177A1, FAM193A, FAM193B, FAM216A, FAM228B, FAM53C, FAM91A1, FANCA, FARS2, FAS, FASTKD4, FAXDC2, FBH1, FBLIM1, FBLN2, FBLN5, FBN2, FBXL2, FBXL20, FBXO17, FBXO42, FBXO46, FCER1G, FCGR2A, FCGR3A, FCGR3B, FCGRT, FCN3, FCSK, FDPS, FERMT2, FES, FGD5, FGF10, FGL2, FGR, FHIT, FKBP11, FKBP1A, FKRP, FLI1, FLII, FLT1, FLVCR1, FMNL2, FMO4, FNBP1, FNBP4, FNTA, FOS, FOSL1, FOSL2, FOXK2, FOXP1, FPGT-TNNI3K, FPR3, FRMD4A, FRMD8, FRS2, FRYL, FSD1L, FST, FTL, FUT8, FUZ, FXYD5, FYN, GABBR1, GADD45B, GALC, GALE, GALNT15, GALNT16, GALT, GAN, GANC, GAPVD1, GAREM1, GARNL3, GARRE1, GAS2L3, GATA3, GATA6, GATAD1, GATAD2B, GATC, GATD1, GBA2, GBP2, GBP3, GBP4, GCAT, GCLC, GDPD3, GEN1, GFM1, GFOD2, GFPT2, GFRA1, GGA1, GGT7, GIGYF2, GIMAP5, GINS1, GINS4, GIT2, GLG1, GLIPR1L2, GLIPR2, GLUL, GLYR1, GMFG, GMPS, GNAS, GNB1, GNG7, GNRH1, GOLGA8A, GOLGA8B, GON4L, GORASP2, GOSR2, GPAT2, GPATCH2L, GPBP1L1, GPD2, GPR4, GPRC5A, GPSM3, GPX3, GRAMD1A, GRB10, GRIPAP1, GRK5, GSDMB, GSTA4, GTF2H1, GTF2I, GTF2IRD1, GTF2IRD2, GTF2IRD2B, GTF3A, GUK1, GUSB, GYPB, GYS1, HAAO, HACD3, HARS1, HAS2, HAUS6, HBA1, HBA2, HBB, HBG2, HBP1, HCK, HDAC7, HDAC8, HECTD2, HECTD4, HECW2, HELLS, HERC2, HERC4, HERC5, HES4, HEXA, HEXD, HGF, HGSNAT, HIF1A, HIF3A, HIGD1B, HINFP, HIP1, HIP1R, HIRA, HIVEP2, HJURP, HLA-B, HLA-C, HLA-DOA, HLA-DQA1, HLA-DRB1, HLA-E, HLA-F, HM13, HMBS, HMGA1, HMGN1, HNRNPA1, HNRNPH1, HNRNPK, HNRNPL, HNRNPM, HNRNPU, HOMER1, HOOK2, HP1BP3, HPCAL1, HPS4, HSBP1L1, HSCB, HSF4, HSP90B1, HSPA1B, HSPA9, HSPBAP1, HSPD1, HSPG2, HYAL2, HYCC2, HYOU1, IAH1, ICA1, ICAM1, ICAM2, ICE2, ICOSLG, ID3, IFI16, IFI27, IFI30, IFIT2, IFITM1, IFITM2, IFITM3, IFNAR2, IFRD1, IFRD2, IFT20, IFT80, IFT88, IGF1R, IGF2R, IGFBP4, IGSF1, IGSF8, IK, IKBKB, IL10RB, IL13RA1, IL15RA, IL18BP, IL18R1, IL1R1, IL1R2, IL32, IL33, IL33R, IL3RA, IL4R, IL6, IL6R, ILKAP, INF2, INO80D, INPP5B, INSR, INTS10, INTS3, INTS4, IP6K2, IQGAP1, IRAK1BP1, IRAK2, IRAK3, IRAK4, IRF2, IRF3, IRF9, ISG20, ISYNA1, ITCH, ITFG2, ITGA1, ITGA5, ITGA8, ITGB3, ITPA, ITPKC, ITPR1, ITPR3, ITPRID2, ITSN2, JADE2, JMJD1C, JMJD6, JOSD1, JUNB, JUP, KALRN, KANK3, KANSL1, KAT2A, KAT2B, KAT7, KATNAL2, KATNBL1, KBTBD2, KCNJ5, KCNK6, KCTD1, KCTD15, KCTD20, KDM2A, KDM3A, KDM3B, KDM4C, KDM5B, KDM6A, KDM6B, KDM7A, KHDC1, KHDC4, KHDRBS1, KIAA0040, KIAA1217, KIAA1328, KIF13A, KIF14, KIF16B, KIF18B, KIF1B, KIF24, KIFC3, KIN, KIRREL1, KLC1, KLC4, KLF3, KLF5, KLHL20, KLHL5, KMT2A, KMT2B, KMT2D, KMT2E, KNTC1, KRT8, KSR1, L3HYPDH, L3MBTL3, LAMA3, LAMB1, LAMB2, LAPTM5, LARGE1, LARS2, LAT2, LATS1, LCAT, LCLAT1, LCN10, LCN6, LCOR, LCP1, LDB2, LDLR, LENG8, LEPROTL1, LETM2, LETMD1, LGALS9, LGI2, LHFPL6, LIG3, LILRA5, LILRB2, LILRB3, LILRB5, LIMA1, LIMK2, LIN7B, LIPG, LITAF, LMBR1L, LMCD1, LMNB1, LMO7, LOC102724594, LONP1, LPAR1, LPAR6, LPCAT3, LPCAT4, LPIN1, LPP, LRCH1, LRCH3, LRP1, LRP2BP, LRRC32, LRRC37A2, LRRC58, LRRC69, LRRC8B, LRRN4CL, LSM7, LTAP1, LTF, LTO1, LUC7L, LUC7L3, LXN, LY6G5B, LY96, LYG1, LYN, LYVE1, LZTS2, MAGI2, MALL, MALT1, MAML1, MAN2C1, MAP1LC3A, MAP2K7, MAP3K11, MAP3K14, MAP3K2, MAP3K4, MAP3K6, MAP3K8, MAP4K3, MAP4K4, MAP4K5, MAPK10, MARCKSL1, MARCO, MARK1, MARK2, MARK3, MARVELD2, MAST2, MAST4, MATCAP1, MATN3, MATR3, MBOAT1, MBOAT7, MBTD1, MBTPS1, MBTPS2, MCC, MCF2L, MCFD2, MCL1, MCM10, MCMBP, MCOLN1, MCOLN3, MCRIP2, MCTP1, MCUB, MDM4, MECOM, MECP2, MED10, MED11, MED13, MED13L, MED23, MEF2A, MEF2D, MEIS2, MELK, MERTK, METTL17, METTL3, METTL8, MFAP3, MFSD11, MFSD6, MFSD8, MGAT1, MGP, MGST1, MGST3, MICAL1, MICAL3, MICALL2, MICB, MIDN, MIIP, MINDY3, MITD1, MKNK1, MLEC, MLKL, MLLT10, MMAA, MMP24OS, MMRN2, MNMIP1, MON2, MORC3, MOV10, MPHOSPH8, MPLKIP, MPST, MPZ, MPZL1, MRE11, MRPL3, MRPL34, MRPL38, MRPS28, MRPS34, MRPS5, MRRF, MRTFA, MSANTD2, MT1A, MTAP, MTBP, MTCH1, MTCL2, MTHFD1L, MTHFR, MTMR1, MTMR12, MTMR3, MTOR, MUC20, MUC3A, MVB12A, MVP, MX2, MXRA8, MYBPC3, MYC, MYD88, MYDGF, MYH6, MYH7B, MYH9, MYO10, MYO15B, MYO19, MYO1B, MYO1C, MYO1E, MYO1F, MYO5C, MYO6, MYO9B, MYSM1, MZT2B, N4BP2L1, N4BP2L2, NAA16, NAA25, NAA60, NAALADL1, NACA, NADK, NAIP, NAMPT, NAP1L1, NAPB, NAT9, NAV2, NBEAL1, NBPF1, NBPF11, NBPF15, NBPF8, NBPF9, NCF4, NCKAP1, NCKAP5L, NCOA2, NCOA3, NCOA6, NCOA7, NCOR1, NCOR2, NDRG1, NDST2, NDUFA2, NDUFA7, NDUFAF6, NDUFB1, NDUFS2, NECAP1, NECAP2, NECTIN2, NEDD4, NEDD8, NEK2, NEK3, NEK6, NELFA, NELFCD, NEMF, NFAT5, NFATC2IP, NFE2, NFKB2, NFKBIZ, NFX1, NID1, NIPAL1, NKAP, NKTR, NKX2-5, NLRC5, NLRP1, NME3, NMNAT1, NMRK2, NNMT, NOC2L, NOCT, NOD1, NOL8, NOMO3, NOP58, NOSTRIN, NOTCH4, NOVA1, NPAS2, NPC1, NPEPPS, NPHP3, NPHP4, NPIPA1, NPIPA6, NPIPA9, NPIPB12, NPIPB13, NPIPB15, NPIPB4, NPIPB5, NPL, NPLOC4, NPR1, NR2C2, NR2C2AP, NR4A1, NR4A3, NRBP1, NRF1, NRXN3, NSMCE4A, NSMF, NSUN3, NSUN4, NSUN5, NSUN6, NT5DC2, NTAN1, NUDT13, NUDT3, NUDT4, NUDT5, NUDT9, NUMA1, NUMB, NUP160, NUP58, NUP85, NUP93, NUP98, NXF1, NXPE3, OAS2, OAZ1, OCRL, ODF2L, ODR4, OFD1, OGA, OGT, OPHN1, ORAI1, ORAI2, ORC2, ORC3, OSMR, OSTF1, OTUD4, P2RX7, P3H1, P4HA2, P4HB, PAAF1, PABIR3, PABPC1L, PABPC4, PACS1, PALLD, PAN2, PANK2, PAPOLA, PAPSS2, PARP14, PARP16, PARP6, PARP8, PARP9, PARVB, PAXBP1, PBX1, PCBP2, PCDH17, PCDH18, PCDHGA4, PCDHGA5, PCDHGA6, PCED1A, PCGF3, PCGF6, PCK2, PCLAF, PCNT, PCSK5, PCYT1B, PDCD6IP, PDE10A, PDE1B, PDE2A, PDE3A, PDE4A, PDE4DIP, PDE7B, PDE8A, PDGFRA, PDGFRB, PDIA4, PDLIM1, PDS5B, PDXDC1, PDZD2, PECAM1, PELI1, PER1, PFDN5, PFKFB3, PGBD2, PGM2, PGS1, PHACTR4, PHC2, PHF21A, PHLDB1, PHOSPHO2, PHTF1, PHTF2, PHYKPL, PI4KA, PIAS2, PICALM, PIGA, PIGN, PIK3C3, PIK3R3, PILRB, PIM1, PIM3, PIP5K1A, PITPNC1, PITPNM2, PKD2, PKDCC, PKN3, PLA2G2A, PLA2G4C, PLA2G5, PLAU, PLAUR, PLCB4, PLCG1, PLCG2, PLEKHA7, PLEKHG1, PLEKHG2, PLEKHH3, PLEKHM2, PLEKHO1, PLEKHO2, PLIN2, PLIN5, PLOD2, PLOD3, PLPP5, PLPPR2, PLSCR1, PLSCR4, PLTP, PLXNA2, PMM2, PNISR, PNKP, PNMA2, PNP, PNPT1, POC5, POFUT3, POGZ, POLA2, POLD3, POLDIP3, POLE2, POLG, POLG2, POLM, POLR1A, POLR2H, POLR2J2, POLR2J3, POLR3D, POLR3E, POLRMT, POM121, POM121C, POMK, POSTN, POU5F1, PPA2, PPARA, PPARD, PPBP, PPFIBP1, PPHLN1, PPIL3, PPP1R12B, PPP1R12C, PPP1R14B, PPP1R18, PPP1R1A, PPP1R2, PPP1R3E, PPP2R1B, PPP2R3A, PPP2R3C, PPP2R5A, PPP2R5C, PPP3CB, PPP3CC, PPP4C, PPP6R2, PPRC1, PRC1, PRCC, PRDM5, PRKACA, PRKAR2A, PRKCH, PRKD2, PROSER3, PRPF19, PRPF3, PRPF38B, PRPF8, PRPH2, PRR14L, PRRC2A, PRRC2C, PSAT1, PSMA2, PSMA3, PSMB8, PSMB9, PSMC4, PSMC6, PSMD13, PSMD4, PSME2, PSME4, PSMG4, PSPC1, PTBP1, PTBP3, PTCHD4, PTDSS2, PTER, PTGDS, PTGES, PTGES3, PTGIS, PTK2, PTMA, PTOV1, PTP4A2, PTP4A3, PTPA, PTPN12, PTPN18, PTPRJ, PTPRU, PUM3, PUS1, PVR, PXDN, PXMP2, PXN, PYGL, QTRT1, QTRT2, RAB21, RAB24, RAB27A, RAB34, RAB3GAP1, RAB3IL1, RABGAP1, RABGGTA, RABL2B, RABL6, RACK1, RAD51B, RAD51C, RAD52, RAD54L2, RAD9B, RAF1, RALGAPA1, RALGAPA2, RALGDS, RALY, RAMP3, RANBP1, RANBP17, RANGAP1, RAP1B, RAPGEF1, RAPGEF2, RAPGEF3, RAPGEF5, RARA, RARRES1, RARS2, RASA2, RASA4, RASA4B, RASGRF2, RASGRP3, RASSF1, RASSF7, RBBP5, RBBP6, RBCK1, RBFOX2, RBM17, RBM19, RBM23, RBM25, RBM39, RBM4, RBM5, RBM6, RBMS1, RBMS2, RBMS3, RBPMS, RC3H1, RCN1, RDH10, RDH5, RDM1, REEP3, REL, RESF1, REV3L, RFLNB, RFTN1, RFX2, RGL1, RGL2, RGL3, RGPD1, RGPD2, RGPD5, RGPD6, RGPD8, RGS12, RGS16, RHBDD3, RHBDF2, RHOJ, RHOT1, RIC1, RICTOR, RIF1, RIGI, RIMKLB, RIN2, RIPK1, RIPOR1, RIPOR2, RIPOR3, RLF, RNASEH2B, RNF10, RNF114, RNF122, RNF138, RNF145, RNF149, RNF157, RNF24, RNF31, RNGTT, RNMT, RNPC3, RNPEP, ROBO1, ROBO4, RP2, RPL27A, RPL30, RPL7A, RPRD1A, RPRD2, RPS18, RPS5, RPS6KA3, RPSA, RRBP1, RRP12, RSPRY1, RSRC2, RSRP1, RTEL1, RUFY3, RUNX1T1, RUSC2, S100A11, S100A12, S100A3, S100A8, S100A9, S100PBP, S1PR2, SACK1B, SACM1L, SAMD4B, SAMHD1, SAMSN1, SAR1B, SASH1, SAT1, SATL1, SAXO4, SC5D, SCAF4, SCAI, SCAP, SCARA5, SCD5, SCHIP1, SCPEP1, SDAD1, SDC4, SEC14L1, SEC23B, SEC24A, SEC24D, SEC31A, SEC31B, SEC61A1, SECISBP2, SECTM1, SEH1L, SELE, SELENBP1, SEMA4B, SEMA4C, SEMA6B, SENP3, SEPTIN2, SEPTIN4, SEPTIN6, SERF1A, SERINC5, SERPINA1, SERPINA3, SERPING1, SERPINH1, SETD2, SETD5, SETD6, SETDB1, SETDB2, SETX, SF3B2, SFI1, SFPQ, SFSWAP, SFT2D2, SFXN1, SGCE, SGIP1, SGPP2, SH2D3C, SH3GL1, SH3GL3, SHE, SHMT2, SHROOM3, SHROOM4, SIGIRR, SIGLEC7, SIK2, SIMC1, SIN3A, SINHCAF, SIRAL2, SKA1, SKI, SKIC3, SLA, SLBP, SLC10A3, SLC11A1, SLC12A6, SLC15A2, SLC15A3, SLC16A12, SLC17A5, SLC19A2, SLC1A5, SLC20A1, SLC25A13, SLC25A25, SLC25A28, SLC25A37, SLC25A39, SLC26A2, SLC29A4, SLC2A10, SLC2A3, SLC2A6, SLC30A7, SLC30A8, SLC31A1, SLC35A3, SLC35A5, SLC35D4, SLC35F5, SLC37A3, SLC38A2, SLC38A6, SLC38A7, SLC39A1, SLC39A14, SLC3A2, SLC43A3, SLC4A1AP, SLC5A6, SLC75A1, SLC7A6, SLC8B1, SLC9A8, SLC9B2, SLC9C1, SLCO2B1, SLCO4A1, SLF1, SLF2, SLFN11, SMAD3, SMARCA4, SMARCE1, SMCHD1, SMG1, SMG7, SMG9, SMN1, SMOX, SMPD4, SMTN, SMYD4, SNAI1, SNCG, SNF8, SNRNP200, SNRNP40, SNRNP70, SNTA1, SNTB2, SNX19, SNX24, SNX25, SNX27, SNX5, SOAT1, SORBS2, SOX7, SP100, SP110, SP140L, SPAG1, SPAG7, SPAG9, SPATA13, SPATA33, SPATS2, SPC24, SPC25, SPDYE2B, SPECC1, SPG11, SPG7, SPHKAP, SPIDR, SPIN3, SPINDOC, SPIRE1, SPPL2A, SPPL3, SPRY1, SPRY4, SPSB3, SPTAN1, SPTLC3, SQSTM1, SRC, SRGAP2, SRGAP2C, SRGN, SRPX2, SRRM2, SRRT, SRSF11, SRSF12, SRSF2, SRSF3, SRSF4, SRSF6, SRSF7, SSBP1, SSBP2, SSBP4, SSRP1, ST3GAL1, ST3GAL2, ST3GAL5, ST3GAL6, ST6GALNAC6, ST7L, STAB1, STARD3, STARD4, STARD9, STAT3, STAT6, STC1, STEAP1, STEAP4, STIM1, STIP1, STK38, STK4, STMN3, STOM, STON1, STRADA, STRIP2, STRN3, STX12, STX16, STX2, STX3, STX4, STXBP3, STXBP5, STXBP6, SUB1, SULT1A3, SUMF2, SUSD1, SV2C, SYMPK, SYNE1, SYNJ2, SYS1, SYTL2, SYTL4, SYVN1, TACC1, TACC2, TACC3, TAF10, TAF1C, TAF1D, TAGLN2, TAMALIN, TANC1, TANC2, TAOK1, TAP1, TARBP1, TARS3, TASOR, TASOR2, TATDN3, TBC1D1, TBC1D22B, TBC1D3L, TBC1D8, TBC1D9, TBCD, TBX20, TC2N, TCF25, TCF4, TCIRG1, TCN2, TCP11L2, TCTN1, TDP1, TDRD3, TDRD6, TDRP, TEAD1, TEAD2, TEAD4, TEK, TENT2, TEP1, TERF2, TES, TESC, TFE3, TFPI, TGFBR2, TGIF1, THBS1, THEM4, THOC1, THUMPD3, TIA1, TIE1, TIGD1, TIMM23B, TIMP1, TIPE1, TKT, TLCD2, TLCD3A, TLE2, TLK2, TLN2, TLR2, TLR4, TLR5, TM4SF1, TM9SF1, TMEM106A, TMEM109, TMEM116, TMEM127, TMEM138, TMEM150A, TMEM154, TMEM164, TMEM165, TMEM168, TMEM184B, TMEM214, TMEM234, TMEM38A, TMEM39B, TMEM44, TMEM45A, TMEM50B, TMEM63A, TMEM63B, TMEM67, TMEM71, TMEM74B, TMEM87B, TMEM91, TMIGD3, TMOD2, TMOD3, TMSB15B, TMTC1, TMUB2, TMX3, TNFAIP2, TNFAIP6, TNFRSF10A, TNFRSF10B, TNFRSF10D, TNFRSF1A, TNFRSF1B, TNIP2, TNKS, TNKS2, TNNI3K, TNNT2, TNS2, TNXB, TOGARAM2, TOM1L2, TOP1, TOP3A, TOR1AIP2, TOX4, TP53I11, TP53I13, TP53RK, TPCN2, TPD52L1, TPD52L2, TPM4, TPRA1, TPST1, TPST2, TRA2A, TRA2B, TRAK1, TRAM2, TRAP1, TRAPPC12, TRAPPC2, TRAPPC4, TREM1, TRIB2, TRIM25, TRIM34, TRIM38, TRIM56, TRIM6, TRIO, TRIP10, TRIP4, TRMT1, TRMT44, TRMT9B, TRMU, TRNAU1AP, TRPC1, TRPC4AP, TRPM7, TRRAP, TSHZ2, TSKU, TSLIG1, TSPAN14, TSPAN2, TSPAN6, TSR3, TSTD1, TTC17, TTC27, TTC39B, TTLL5, TUBB2B, TUBB6, TUBD1, TUBG2, TUBGCP2, TULP3, TUT4, TVP23C, TXNDC15, TYW1, TYW1B, TYW3, U2AF1, UACA, UAP1, UBA6, UBE2H, UBE2M, UBE2Q2, UBE2V1, UBE2Z, UBE3B, UBQLN1, UBR1, UBR4, UCKL1, UEVLD, UFC1, UGCG, UGGT2, ULBP2, UNC45A, UNC5C, UPF3A, UPK3BL2, UPP1, UQCC1, URB1, USE1, USF1, USP16, USP21, USP22, USP24, USP25, USP32, USP33, USP34, USP36, USP4, USP40, USP42, USP54, USP7, USP8, UTRN, VAMP5, VASP, VAT1, VGLL4, VHL, VIT, VMP1, VNN2, VPS13C, VPS16, VPS45, VPS54, VPS8, VSIG4, VWF, WAC, WARS1, WASF1, WASHC1, WDFY2, WDFY3, WDR1, WDR19, WDR33, WDR37, WDR45B, WDR47, WDR54, WDR73, WHAMM, WIPF3, WIPI1, WNK1, WNT2B, WSB1, WSB2, XAF1, XKR6, XPO1, XPO6, XRCC2, XRCC6, XRRA1, YARS1, YBX3, YEATS2, YPEL2, YPEL3, YWHAH, YY1AP1, ZBTB20, ZBTB35, ZBTB8B, ZC3H12B, ZCCHC2, ZCCHC4, ZCCHC8, ZDHHC15, ZDHHC18, ZDHHC20, ZDHHC21, ZDHHC24, ZEB2, ZFAND2B, ZFP14, ZFP36, ZFP36L1, ZFP36L2, ZFYVE27, ZKSCAN3, ZKSCAN8, ZMYM5, ZMYND8, ZNF114, ZNF140, ZNF141, ZNF146, ZNF154, ZNF16, ZNF160, ZNF195, ZNF207, ZNF221, ZNF224, ZNF232, ZNF260, ZNF280D, ZNF292, ZNF302, ZNF320, ZNF331, ZNF333, ZNF335, ZNF33B, ZNF34, ZNF343, ZNF346, ZNF347, ZNF350, ZNF366, ZNF37A, ZNF385D, ZNF395, ZNF404, ZNF410, ZNF420, ZNF429, ZNF430, ZNF432, ZNF439, ZNF440, ZNF451, ZNF460, ZNF470, ZNF471, ZNF480, ZNF486, ZNF487, ZNF493, ZNF519, ZNF524, ZNF529, ZNF532, ZNF540, ZNF543, ZNF544, ZNF548, ZNF551, ZNF559-ZNF177, ZNF561, ZNF584, ZNF586, ZNF587, ZNF587B, ZNF592, ZNF611, ZNF616, ZNF638, ZNF639, ZNF654, ZNF655, ZNF660, ZNF669, ZNF677, ZNF678, ZNF684, ZNF69, ZNF692, ZNF695, ZNF70, ZNF708, ZNF713, ZNF714, ZNF718, ZNF732, ZNF75A, ZNF76, ZNF761, ZNF765, ZNF766, ZNF776, ZNF778, ZNF793, ZNF81, ZNF814, ZNF83, ZNF841, ZNF875, ZNFX1, ZNG1C, ZNG1F, ZSCAN18, ZSCAN20, ZSCAN23, ZSCAN25, ZSWIM8, ZYX, ZZEF1
Column: 44321_2025_370_MOESM5_ESM.xlsx-EV3-gene_id

Genes (36): ALDOA, B3GNT5, BCAT2, BTBD1, CACNA2D1, CBR4, CIRBP, DIABLO, DZIP3, FAM216A, FDPS, FPGT-TNNI3K, FSD1L, IAH1, MGST3, NAP1L1, NAV2, NDUFS2, NMNAT1, PLA2G5, PPA2, PPFIBP1, PPP2R3A, RAD51C, SEPTIN2, SORBS2, SPHKAP, ST3GAL6, TMEM116, TOM1L2, TRAK1, TSTD1, UQCC1, WIPI1, ZNF302, ZNF684
Column: 44321_2025_370_MOESM6_ESM.xlsx-EV4-symbol

Paper: PMC12905364 (part 3 of 3)
